Paper: PMC5137163 (part 4 of 4)
Gene lists read by software from the paper's tables and supplementary files (Rummagene). Names were converted to human gene symbols, whatever the organism studied; row order is not kept.

Column: srep37637-s6.xls-A2-1-1_A2-2-2-GeneSymbol
Caption: Supplementary Dataset 1
Genes (533): A2M, ABCA1, ABI3BP, ACADSB, ACP3, ACTA1, ACTA2, ACTC1, ACTG2, ACVRL1, ADAM12, ADAMTS9, ADAMTSL2, ADGRA2, ADGRG5, ADGRG6, ADM, ADORA2A, AFF3, AFP, AGAP5, ALPK2, AMH, AMIGO2, AMOTL2, ANGPT2, ANGPTL4, ANK2, ANKRD1, ANKRD65, ANO9, ANTXR2, ANXA1, APC2, APOA1, APOA2, APOA4, APOB, AQP1, ARHGAP24, ARHGAP29, ARRB1, ARRDC3, ARSL, ASPN, BAHCC1, BARHL1, BCKDHA, BGN, BHLHE40, BMP10, BMP4, BMPER, BTG2, C1QTNF3, C6orf141, CACNA1G, CACNA2D2, CACNG8, CAT, CAV1, CBR3, CCDC152, CCDC80, CCDC88B, CCDC92, CCL2, CCN1, CCN2, CCNO, CD300A, CD44, CDC42EP1, CDH11, CDH9, CDKN1A, CDKN2B, CEACAM1, CEBPZOS, CERCAM, CFC1, CGA, CHL1, CHP2, CILP, CITED2, CKM, CLDN11, CLEC11A, CNKSR3, CNTN4, COL11A1, COL12A1, COL22A1, COL25A1, COL2A1, COL3A1, COL5A1, COL5A2, COL6A3, COL8A1, COLEC10, COLEC12, CORO7-PAM16, COX6B2, COXFA4L2, CPA4, CPED1, CPT1B, CRHBP, CSRP1, CST1, CST2, CTSE, CUZD1, CXCR4, CXCR5, CYP27A1, CYTL1, DAAM2, DACT1, DCAF12L1, DCN, DDR2, DGKB, DIO3, DKK1, DKK4, DLC1, DLK1, DLL1, DLX1, DMBX1, DOK4, DPP10, DSCAM, DUSP4, EBF2, EDNRB, EFEMP2, EME2, EMILIN1, EMP1, ENC1, ENDOD1, EOMES, EPHA2, EPHA3, EPHB3, EPSTI1, ERBB4, ERV3-1, ERVH48-1, ETV5, EVA1B, EVX1, F2RL2, FAM20A, FAM89A, FAP, FBLN5, FBN1, FBN2, FEZF1, FGF1, FGF10, FGF14, FGF17, FGF19, FGFR3, FIBIN, FILIP1, FILIP1L, FLI1, FMOD, FN1, FNDC1, FOSL1, FOSL2, FOXA2, FOXC1, FOXF1, FOXQ1, FOXS1, FREM1, FZD1, GAD1, GAL, GAS2, GASK1B, GATA2, GATA3, GATA4, GATA6, GDF15, GDF3, GDF6, GFRA1, GLT1D1, GMPR, GNB3, GNG11, GPNMB, GRAP2, GREB1L, GREM1, GRIN3B, GSC, GUCY1A1, GYPB, H2AC19, H2AC6, H2BC11, HAND1, HAND2, HAPLN1, HAS2, HBEGF, HERPUD1, HEY1, HLX, HMCN2, HNF1B, HNF4A, HOPX, HOXA10, HOXA11, HOXA9, HOXB2, HOXB3, HOXB5, HOXB9, HOXC10, HOXC11, HOXC6, HOXD11, HOXD13, HOXD9, HP, HTRA1, ID4, IER3, IER5L, IFI16, IGF2, IGFBP5, IGFBP6, IGFBP7, IHH, IL13RA1, IL6ST, INPP1, INPP4B, IRX1, IRX2, IRX3, IRX5, ISL1, ISLR, ITGA10, ITGA11, ITGA5, ITGA8, ITGB8, ITPRID2, ITPRIPL2, JCAD, JUN, KCNC3, KCNV1, KCTD12, KIF26B, KIFC2, KIFC3, LAMA4, LDLRAD4, LDOC1, LEFTY1, LEFTY2, LGALS1, LGI1, LGR5, LHX1, LHX2, LHX5, LHX9, LMO1, LMOD1, LOX, LOXL4, LRATD1, LRIG3, LRRC32, LRRN4, LRRTM3, LTBP2, LUM, LURAP1L, MAB21L2, MAP2, MBNL2, MCHR1, MECOM, MEOX1, MEOX2, MFAP4, MFAP5, MIXL1, MKX, MLXIPL, MMP2, MMP28, MSC, MSX1, MSX2, MT1G, MTTP, MUC1, MVK, MXRA5, MYC, MYCT1, MYH14, MYL4, MYL7, MYO18A, NBPF15, NCAM1, NDRG1, NDUFA7, NEDD9, NFIX, NKX2-5, NNMT, NODAL, NOG, NOTUM, NPPB, NPR3, NPY, NR2F2, NRP1, NT5E, NTN4, OAF, OGN, OTX2, P4HA1, P4HA2, P4HA3, PAPLN, PAPPA, PARM1, PCDH17, PCDH18, PCDH19, PCDH7, PCDH8, PCSK9, PDGFB, PDGFRA, PDGFRB, PDZK1, PEAR1, PEDS1-UBE2V1, PENK, PGM5, PIGY, PKDCC, PLA2G4B, PLAGL1, PLK2, PLOD2, PLSCR2, PLSCR4, PLVAP, POC1B-GALNT4, POSTN, POTEF, PRG4, PRORP, PRRT2, PRRX1, PRSS1, PRTG, PTHLH, PTPRN2, PXDC1, RAI1, RAX, RBFOX1, RCSD1, RELN, RERG, RFPL2, RGCC, RGL1, RGPD5, RGS4, RGS5, RHBDL3, RHOB, RHOBTB3, RHOJ, RIMBP3C, ROBO2, RTN4RL1, RUNX1, S100A14, S1PR3, SALL3, SAMD3, SAMD5, SAMSN1, SCN4B, SCNN1G, SCRG1, SCX, SDK2, SEC16B, SEMA3C, SERPINA1, SERPINB2, SERPINB7, SERPINE1, SESN3, SEZ6L, SFRP1, SGCD, SHISA3, SIPA1L2, SIX3, SLC16A3, SLC25A10, SLC39A8, SLC40A1, SLC5A9, SLC8A3, SLCO2A1, SLCO2B1, SLIT3, SLITRK2, SLITRK4, SLX1B, SMIM11, SNAI2, SOAT1, SOCS1, SOWAHB, SOX17, SOX21, SOX30, SP5, SP6, SPARCL1, SPDYE6, SPON1, SPRY2, SPRY4, SRPX2, ST3GAL1, STIMATE-MUSTN1, STMN4, STOX1, SUCNR1, SULF2, SV2B, SVEP1, SYNPO2, SYT11, SYTL5, TAGLN, TBC1D3D, TBC1D3I, TBC1D9, TBX15, TBX2, TBX3, TCEAL5, TCERG1L, TECRL, TFAP2A, TFF1, TFPI, TGFB1, TGFBI, THBS1, TIMM10B, TIMP3, TIMP4, TM4SF1, TMEM200B, TMEM88, TMOD1, TMT1A, TNC, TNMD, TNNI1, TNS4, TOX3, TPPP3, TRPA1, TRPC4, TSHZ1, TSTD1, TTC3, TTR, TWIST1, UBD, UNC5C, USP9X, VASH1, VEGFC, VIM, VTN, WFIKKN2, WLS, WNT4, WNT9B, YJEFN3, ZAP70, ZDBF2, ZEB1, ZNF470, ZNF503, ZNF572, ZNF573, ZNF667, ZNF677, ZNF71, ZNF717, ZNF732, ZNF736

Column: srep37637-s6.xls-H3-1-1_H3-3-1-GeneSymbol
Caption: Supplementary Dataset 1
Genes (811): A2M, ABCA2, ABCB1, ABCC12, ABCC8, ABTB2, ACE, ACOXL, ACSL5, ACSM3, ADAM33, ADAMTS13, ADAMTS5, ADAMTSL2, ADARB2, ADCYAP1, ADGRD1, ADGRG2, ADGRG5, ADGRG6, ADORA2A, ADRA1D, ADRA2C, AFP, AHSG, AKR1B10, ALB, ALPL, ALX3, ALX4, AMER2, AMH, AMY2B, ANKRD1, ANKRD36B, ANKRD37, ANXA8, AP1M2, APELA, APLNR, APOA4, APOB, APOC1, APOLD1, AQP1, AQP3, ARAP2, ART4, ASB2, ASCL1, ASS1, ATG16L2, ATP1A3, ATP8A2, B3GNT7, BAIAP3, BARX1, BATF2, BCHE, BCL6, BEND4, BHMT, BIRC7, BLACAT1, BMP10, BNIP3, BPNT2, BRICD5, BST2, C13orf42, C1QTNF3, C1orf94, C22orf23, C2CD4A, C6orf132, C7, CA11, CA3, CABP7, CACNA1E, CALCRL, CAMK1G, CAMK2A, CAMKV, CASP4, CBLN1, CCBE1, CCDC152, CCDC169-SOHLH2, CCDC183, CCDC3, CCDC33, CCL21, CCNA1, CCR7, CD109, CD1D, CD3E, CD4, CD44, CD68, CD74, CD79B, CD82, CDC50B, CDCP1, CDH1, CDH19, CDH20, CDH6, CDH9, CDX1, CEND1, CFAP95, CFB, CFC1, CFH, CFI, CGB7, CHAD, CHL1, CHRNB4, CILP, CIMAP1B, CKMT1B, CLDN10, CLDN6, CLEC11A, CLEC18B, CLEC18C, CLIC6, CLN3, CLTRN, CNMD, CNPY1, CNTN4, CNTN5, CNTN6, CNTNAP1, CNTNAP4, COBLL1, COL11A1, COL11A2, COL12A1, COL22A1, COL4A6, COL6A3, COL8A1, CORO6, COX6B2, COXFA4L2, CPED1, CPNE2, CRABP1, CRABP2, CRB3, CRELD1, CRHBP, CRYGD, CSMD1, CSPG4, CST1, CTSE, CTSF, CUZD1, CXCL12, CXCL3, CXCL5, CXCR5, CYP26B1, CYP2E1, CYP2S1, CYP7B1, CYRIA, DAAM2, DAPP1, DAZ1, DAZL, DCC, DCLK1, DCN, DDIT4, DGKK, DHRS3, DHRS9, DKK4, DLGAP3, DLL1, DLX1, DLX2, DMBX1, DMRTA2, DNAH2, DNAJA4, DNMT3B, DOCK10, DOCK8, DPP4, DPYSL5, DUSP2, ECM1, EDNRB, EFCC1, EGFL6, EGFLAM, EGLN3, EGR3, EHBP1L1, ELF3, EMID1, EMP1, EMX2, EN2, ENG, ENPEP, EPHA7, EPHB2, EPN3, ERVH48-1, ESRP1, EVX1, EXOC3L1, F2RL1, F2RL2, F5, FA2H, FABP5, FAIM, FAM124A, FAM181A, FAM184B, FAM20A, FAP, FBLN7, FCN3, FERMT1, FEZF1, FEZF2, FGA, FGB, FGF11, FGF19, FGF2, FGF4, FGFBP3, FGG, FIBIN, FLG, FNDC1, FNDC5, FOLH1, FOXB1, FOXD1, FOXH1, FOXI3, FOXL2, FOXL2NB, FPGT-TNNI3K, FRAT2, FREM2, FRMPD4, FSTL5, FZD10, FZD5, GABBR2, GABRA2, GABRA4, GABRQ, GADD45G, GALNT3, GAPT, GAS2, GBP1, GBX2, GCG, GDF10, GDPD2, GFOD1, GFRA3, GGT5, GIPC3, GIPR, GLB1L3, GLIPR2, GLRX, GMNC, GNA14, GNAO1, GNRH2, GOLGA8A, GPM6A, GPR155, GPR17, GPR176, GPR183, GPR50, GPR55, GPR75-ASB3, GPX2, GPX3, GRB14, GRB7, GREM1, GRHL2, GRIA1, GRIA4, GRIN2A, GRIP1, GRM6, GSDMB, GSTA2, GSTO2, GUCA1A, GUCY1A1, HABP2, HAND1, HAPLN1, HCN4, HDC, HES3, HES4, HES5, HESX1, HIC1, HKDC1, HLA-DOA, HMGCS2, HOPX, HOXA2, HOXA5, HOXA6, HOXB4, HOXC10, HOXC11, HOXC12, HOXC13, HOXC6, HOXD1, HOXD12, HP, HPDL, HRC, HRH3, HRK, HS3ST2, HS3ST3A1, HSD11B1L, HSFX2, HSPA2, HTN1, HTN3, HTR1D, HTR2A, HTR2C, HTR3A, HTR7, HTRA1, ICAM1, IDO1, IFIH1, IL11, IL1A, IL33, IL34, IL6R, ILDR2, INSC, IRX2, IRX4, ITGA2, ITGA2B, ITGA3, ITGB6, ITIH2, KANK4, KCNA1, KCNC3, KCND3, KCNG3, KCNJ2, KCNK13, KCNK3, KCNS1, KCTD14, KDELR3, KIRREL3, KLHDC7A, KLHDC8A, KLHL14, KLHL41, KLK13, KLKB1, KREMEN2, KRT17, KRT7, KYAT1, L1TD1, LAD1, LAMC2, LANCL2, LAPTM5, LARGE2, LCN15, LCP1, LDHD, LEFTY2, LEPR, LGALS9, LGI1, LHFPL4, LHX5, LHX6, LHX8, LIN28A, LMO2, LMO3, LPAR5, LPL, LRAT, LRP11, LRRC3B, LSP1, LSR, LY6K, LYVE1, MAGEA2, MANEAL, MAP2, MAP7, MAPK15, MARVELD2, MASP1, MCHR1, MCOLN3, MEOX2, MESP1, MEST, MGLL, MIA, MIXL1, MKX, MMP10, MMP12, MMP24, MMP28, MMRN2, MPZ, MS4A4A, MT1F, MT1G, MT1H, MX1, MYH14, MYH6, MYL4, MYL7, MYLK3, MYZAP, NAP1L2, NAV3, NCAM2, NCAN, NCKAP1L, NDST4, NDUFA7, NEFM, NEK2, NEURL2, NFIB, NFKBIZ, NGF, NLRP2, NMI, NMRK2, NMU, NODAL, NOG, NOS2, NPIPB6, NPPA, NPR3, NPTX1, NR1I2, NR2F1, NRK, NRN1L, NT5E, NTRK2, NTRK3, NUTM2B, NWD2, OGFRL1, OGN, OLFM1, OLFML2A, OLFML2B, OSTN, OVGP1, OXTR, P2RX6, P2RY6, P4HA1, P4HA2, PACSIN1, PAK6, PAPPA, PAPPA2, PARM1, PAX3, PAX5, PAX8, PCDH15, PCDHA1, PCDHA10, PCDHA13, PCDHA2, PCDHA3, PCDHA4, PCDHA6, PCDHA9, PCDHB15, PCDHB5, PCDHGA10, PCDHGA11, PCDHGA7, PDCD1, PDE2A, PDLIM3, PENK, PGA5, PHACTR1, PHACTR3, PHOX2B, PI15, PID1, PIGW, PIK3R5, PIM2, PKDCC, PKP1, PKP3, PLAAT3, PLAAT5, PLEKHA6, PLEKHA7, PLGLB2, PLN, PLPPR4, PLSCR2, PLSCR4, PLVAP, POPDC2, POU2F2, POU2F3, POU3F2, POU3F3, POU5F1, PPARA, PPFIA4, PPP1R14C, PPP1R1B, PRDM14, PRELP, PRG4, PRND, PROCR, PRODH, PRORP, PRR15, PRRT1, PRRT2, PRSS1, PRSS16, PRSS22, PRSS53, PSD2, PSKH2, PSTPIP2, PTCHD4, PTGDS, PTGIR, PTGS1, PTPRE, PTPRN2, QNG1, RAB7B, RAI2, RALYL, RANBP3L, RARB, RASA4B, RASGEF1B, RASSF4, RBP4, RCN3, RDH5, REC8, REN, RFTN2, RFX4, RGCC, RGS13, RGS16, RGS8, RGS9, RHBDL3, RIMS4, RND1, RNF152, ROBO2, RPE65, RPL41, RTN4RL1, RTN4RL2, RUNX2, RUNX3, RYR1, S100A14, S100A4, S100B, SAMHD1, SAMSN1, SASH1, SAT1, SCG3, SCGB3A2, SCN1A, SCNN1A, SCNN1G, SCRG1, SCUBE1, SCX, SEC31B, SEMA4A, SERPINA1, SERPINA3, SERPINB2, SERPINB7, SERPINE1, SERTAD4, SETD6, SEZ6, SEZ6L, SHANK1, SHC3, SHISAL2B, SIGLEC15, SIM1, SIX1, SIX2, SLC12A1, SLC16A3, SLC18A1, SLC1A3, SLC24A3, SLC26A7, SLC28A3, SLC29A3, SLC30A3, SLC30A8, SLC5A3, SLC5A7, SLC5A9, SLC6A19, SLC7A3, SLIT2, SLITRK1, SLITRK6, SLX1B, SMIM11, SMIM3, SMPDL3A, SMPDL3B, SMTNL1, SMYD3, SNAP25, SNTG2, SORBS2, SORCS1, SOST, SOX1, SOX10, SOX5, SOX7, SP5, SPARCL1, SPATA31A7, SPDYE2, SPDYE2B, SPDYE6, SPEG, SPIN4, SPINK1, SPX, SRPX2, SSUH2, ST14, STIMATE-MUSTN1, STON1-GTF2A1L, SULT1A4, SULT1C4, SULT1E1, SYK, SYN3, SYNM, SYNPR, SYPL2, SYT14, SYT15, SYT3, SYT4, SYT6, SYTL4, TAC1, TAFA5, TAGLN3, TBC1D3C, TBX1, TBXT, TC2N, TCEAL5, TCERG1L, TCIM, TCIRG1, TDO2, TECRL, TEK, TEKT2, TENT5B, TERF1, TFAP2A, TFAP2B, TFPI, TFPI2, TGFBR3, THBS2, THBS4, THSD4, TJP3, TLL1, TLR4, TMC8, TMED7-TICAM2, TMEFF2, TMEM100, TMEM125, TMEM132C, TMEM169, TMEM170B, TMEM176A, TMEM176B, TMEM190, TMEM72, TMEM82, TMOD1, TMPRSS2, TNFRSF11A, TNFRSF19, TNFSF12-TNFSF13, TNFSF14, TNFSF15, TNMD, TNNT3, TNS4, TRABD2A, TRIM54, TRIM9, TRPV1, TSLP, TSPAN15, TSPEAR, TSPO, TSSK3, TSTD1, TTLL3, TTR, TUBA8, TYMP, UAP1L1, UBD, UNC5A, URGCP-MRPS24, USP18, USP44, VENTX, VIPR1, VIT, VRTN, VWDE, WFIKKN2, WIF1, WIPI1, WNT2, WNT7B, WNT8B, WSB1, XKR7, ZACN, ZFP42, ZNF208, ZNF248, ZNF286A, ZNF37A, ZNF385D, ZNF467, ZNF528, ZNF662, ZNF736, ZNF83, ZNF862, ZSCAN10
